Source: Rummagene, which extracts columns of genes from supplementary tables. Genes are given as human symbols even where the study used another organism, and not in the table's order.

Genes (19): FAU, HTR1E, PSMD1, RPS13, RPS15, RPS16, RPS17, RPS18, RPS19, RPS20, RPS21, RPS23, RPS24, RPS25, RPS26, RPS27, RPS28, RPS29, RPS5
Column: 12904_2023_1271_MOESM3_ESM.docx-2-S37
Caption: was carried out according to the Peer Review of Electronic Search Strategies (PRESS) checklist [**3**]  Additional file 3. Search strategies

Paper: PMC10557323
